Paper: PMC5807538
Gene lists read by software from the paper's tables and supplementary files (Rummagene). Names were converted to human gene symbols, whatever the organism studied; row order is not kept.

Column: 41598_2018_Article_20995.nxml--Plate_Position
Caption: identified 10 compounds that induced damage DNA at lower, more physiologically relevant concentrations (Table **4**)  Compounds identified as active at concentrations >25 μM in the dose-response screenA6A7A9B9B11C9F6F7F8F9
Genes (6): ATP5PF, C9, F7, F8, F9, TWF1

Column: 41598_2018_20995_MOESM5_ESM.xlsx-Table_S5-Unnamed_4
Caption: Supplementary Dataset 4
Genes (21): ACKR2, ATP5PF, C2, C4A, C5, C6, C7, C9, CENPX, DIO3, ELSPBP1, ENPP3, F10, F11, F12, F7, F8, F9, PLEKHM1, TWF1, USE1
